Source: Rummagene, which extracts columns of genes from supplementary tables. Genes are given as human symbols even where the study used another organism, and not in the table's order.

Genes (10): CLDN10 CLDN11 CLDN14 CLDN17 CLDN18 CLDN20 CLDN23 CLDN4 CLDN7 CLDN9
Column: 428_2025_Article_4081.nxml-Table_1-Molecular_function

Paper: PMC12213841
